Source: Rummagene, which extracts columns of genes from supplementary tables. Genes are given as human symbols even where the study used another organism, and not in the table's order.

Genes (18): LENEP, AAK1, CRTAM, MT2A, CTBP2, HIC1, GBP2, FYB1, BBS9, COPE, CRY1, PSMG4, CERS6, KPNA5, ABCD2, HHEX, INPP4B, CRAT
Column: medinform_v14i1e84636_app4.xlsx-single_gene_cox_univariate_resu-Table_S3

Genes (15): CYLD, GP6, EFS, IBSP, TMEM182, XPA, PLIN3, NLRP11, MDK, NR2F6, SPIRE1, DIP2A, ARIH2, CKS1B, ZNF621
Column: medinform_v14i1e84636_app6.xlsx-final20_genes_relapse-Table_S5_Final_20_genes

Paper: PMC13545529
